Paper: PMC5989419
Gene lists read by software from the paper's tables and supplementary files (Rummagene). Names were converted to human gene symbols, whatever the organism studied; row order is not kept.

Column: fphar-09-00390.nxml--Rank
Caption: There were **1**  Twenty-three compounds derived from GJE that can target genes associated with both menopause and the ovaryC1C2C3C4C5C6C7C8C9C10C11C12C13C14C15C16C17C18C19C20C21C22C23
Genes (13): PLAC8, C4A, C9, C6, TBL1XR1, C7, C5, NUCLEOLIN, C2, C12orf57, BBS9, C3, SUPT20H
